Source: Rummagene, which extracts columns of genes from supplementary tables. Genes are given as human symbols even where the study used another organism, and not in the table's order.

Genes (20): AK4, ATF6, CEP85L, HLA-A, IDE, LATS2, LBH, PIK3C2A, RHOBTB1, RIMS3, RSBN1, SEC24A, SGMS1, SH2D1A, SLC1A2, SLC71A1, STK40, TBXA2R, TMEM145, TMEM74
Column: 41598_2025_Article_21999.nxml-Table_5-miRDB_top_20

Genes (20): ACSS1, BBS4, CDC5L, CGA, CHL1, CLPS, EPB41L2, GULP1, PP2D1, RDH11, RPL15, SLC1A2, SLC8A1, SOAT1, THBS3, THRB, TNIP1, URI1, ZBTB7B, ZNF638
Column: 41598_2025_Article_21999.nxml-Table_5-miRWalk_top_20

Genes (20): AK4, ARHGEF2, CIAPIN1, FGF7, IL34, LPP, NR5A2, PAX9, PDZD2, PEX5, PRKCE, PSMB11, RNF144B, RSBN1, SH2D1A, SSH1, SYDE2, TFRC, TMEM145, WDR5
Column: 41598_2025_Article_21999.nxml-Table_5-TargetScan_top_20

Genes (20): AK4, ATF6, CEP85L, FLOT1, HOMER1, IDE, LATS2, LBH, NR5A2, PIK3C2A, RHOBTB1, RIMS3, RSBN1, SGMS1, SH2D1A, SLC1A2, STK40, TBXA2R, TFRC, TMEM145
Column: 41598_2025_Article_21999.nxml-Table_5-Top_20_intersection_of_three_databases

Genes (20): ATF6, CEP85L, HLA-A, IDE, LATS2, LBH, PIK3C2A, RHOBTB1, RIMS3, RSBN1, SEC24A, SGMS1, SH2D1A, SLC1A2, SLC71A1, STK40, SYDE2, TBXA2R, TMEM145, TMEM74
Column: 41598_2025_Article_21999.nxml-Table_5-Top_20_high-throughput_sequencing_scores

Paper: PMC12579264
